Paper: PMC6079032
Gene lists read by software from the paper's tables and supplementary files (Rummagene). Names were converted to human gene symbols, whatever the organism studied; row order is not kept.

Column: 41467_2018_5582_MOESM4_ESM.xlsx-Sequences_by_Ord_wShippingRack-Unnamed_5
Caption: Supplementary Data 1
Genes (773): ABT1, ACIN1, ACTL6A, ADAR, AKAP17A, AKAP8, ALKBH2, ALKBH3, ALYREF, APEX1, APEX2, APLF, APTX, AQR, ARHGEF4, ATF1, ATM, ATR, ATRIP, AXIN1, AXIN2, BCAS2, BCL9, BLM, BMI1, BRCA1, BRCA2, BRIP1, BTG1, BTRC, BUB1, BUB1B, BUB3, BUD13, BUD31, C1QBP, CALM1, CBX5, CCAR2, CCDC12, CCNA1, CCNA2, CCNH, CCNK, CCNT1, CD2BP2, CDC20, CDC37, CDC40, CDC42, CDC5L, CDK11A, CDK12, CDK2, CDK7, CDK9, CELF1, CELF2, CELF3, CELF4, CELF5, CELF6, CETN2, CFAP20, CHAF1A, CHEK1, CHEK2, CHERP, CIRBP, CIRSR, CLASRP, CLIC1, CLIP1, CLK1, CLK2, CLK3, CLK4, CNOT12, COX7A2L, CPSF1, CPSF2, CPSF3, CPSF4, CPSF6, CREB1, CREBBP, CRNKL1, CSN3, CSNK2A1, CSNK2A2, CSNK2B, CSRP1, CSTF3, CTBP1, CTNNB1, CTNNBL1, CWC15, CWC22, CWC27, CWF19L1, DAZAP1, DBF4, DCLRE1A, DCLRE1B, DCLRE1C, DDB1, DDB2, DDIT3, DDX1, DDX17, DDX19B, DDX21, DDX23, DDX39A, DDX39B, DDX3X, DDX3Y, DDX41, DDX46, DDX49, DDX5, DDX54, DDX6, DEK, DHX15, DHX16, DHX35, DHX38, DHX8, DHX9, DIDO1, DIS3, DKC1, DMC1, DNAJB11, DNAJC17, DNAJC6, DNAJC8, DUT, E2F1, EEF1A1, EFTUD2, EIF2B5, EIF2S1, EIF2S2, EIF3A, EIF3E, EIF3I, EIF3L, EIF3M, EIF4A2, EIF4A3, EIF4G3, EIF5A2, ELAVL1, ELAVL2, ELAVL3, ELAVL4, ELMOD3, EME1, EME2, ENDOV, EP400, ERCC1, ERCC2, ERCC3, ERCC4, ERCC5, ERCC6, ERCC8, ERVW-1, ESRP1, ESRP2, ESS2, EWSR1, EXO1, EXOSC1, EXOSC10, EXOSC2, EXOSC3, EXOSC4, EXOSC5, EXOSC7, EXOSC8, EXOSC9, FAAP20, FAAP24, FAM120A, FAM131B, FAM32A, FAN1, FANCA, FANCB, FANCC, FANCD2, FANCE, FANCF, FANCG, FANCI, FANCL, FANCM, FAU, FEN1, FIP1L1, FKBP3, FKBP4, FMR1, FOS, FRG1, FUBP1, FUBP3, FUS, GCFC2, GEN1, GINS1, GINS2, GINS3, GNL3, GPATCH1, GRSF1, GSK3B, GTF2H1, GTF2H2, GTF2H3, GTF2H4, GTF2H5, GTF2I, GULP1, H2AC19, H2AC6, H2AX, HCFC1, HDAC2, HDGF, HELQ, HLTF, HMGB1, HMGB3, HNRNPA0, HNRNPA1, HNRNPA2B1, HNRNPA3, HNRNPAB, HNRNPC, HNRNPCL1, HNRNPD, HNRNPDL, HNRNPF, HNRNPH1, HNRNPH2, HNRNPH3, HNRNPK, HNRNPL, HNRNPLL, HNRNPM, HNRNPR, HNRNPU, HNRNPUL1, HNRNPUL2, HSP90AA1, HSP90B1, HSPA1A, HSPA1B, HSPA5, HSPA8, HTATSF1, HUS1, IFT46, IGF2BP1, IGF2BP3, IK, ILF2, ILF3, INTS1, INTS3, INTS6, IQGAP1, IRF1, IRF2, ISY1, IVNS1ABP, JUN, KHDRBS1, KHDRBS2, KHDRBS3, KHSRP, KIF16B, KIF3A, KIF3B, KIN, KLHDC8A, KPNA2, LARP1, LARP7, LEF1, LGALS3, LGALS7, LIG1, LIG3, LIG4, LPAR1, LSM1, LSM10, LSM11, LSM2, LSM3, LSM4, LSM5, LSM6, LSM7, LUC7L, MAD1L1, MAD2L1, MAD2L2, MAGOH, MAGOHB, MATR3, MAX, MBD4, MBD5, MBNL1, MBNL2, MBNL3, MCM2, MDC1, MEX3B, MFAP1, MFSD11, MGMT, MLH1, MLH3, MMS19, MNAT1, MOV10, MPG, MPLKIP, MRE11, MSH2, MSH3, MSH4, MSH5, MSH6, MSI1, MSI2, MTREX, MUS81, MUTYH, MYB, MYC, MYEF2, NAA38, NABP2, NBN, NCBP1, NCBP2, NDUFA1, NEIL1, NEIL2, NEIL3, NELFE, NFKB1, NHEJ1, NHP2, NIFK, NIPBL, NONO, NOSIP, NOVA1, NOVA2, NSRP1, NTHL1, NUCLEOLIN, NUDT1, NUDT21, NUFIP1, NUFIP2, NUMA1, NXF1, OGG1, ORC1, ORC4, PABPC1, PABPC3, PABPC4, PABPN1, PAK1, PALB2, PARP1, PARP2, PARP3, PAXBP1, PCBP1, PCBP2, PCBP3, PCBP4, PCNA, PER1, PGBD5, PHF5A, PHRF1, PIAS1, PIAS4, PINX1, PLRG1, PMS1, PMS2, PNKP, PNN, POLB, POLD1, POLD2, POLDIP3, POLE, POLG, POLH, POLI, POLK, POLL, POLM, POLN, POLQ, POLR1E, POLR2A, POLR2B, PPAN, PPIE, PPIH, PPIL1, PPIL2, PPIL3, PPM1G, PPP1R10, PPP1R8, PPP2CA, PPP2CB, PPP2R1A, PPP2R1B, PPP2R5A, PPWD1, PQBP1, PRCC, PRDX4, PRKDC, PRKRA, PRP4K, PRPF18, PRPF19, PRPF3, PRPF31, PRPF38A, PRPF38B, PRPF4, PRPF40A, PRPF40B, PRPF6, PRPF8, PSEN1, PSIP1, PSPC1, PTBP1, PTBP2, PTBP3, PUF60, PYGO1, PYGO2, QKI, QPCT, QPCTL, RAC1, RACK1, RAD1, RAD17, RAD18, RAD23A, RAD23B, RAD50, RAD51, RAD51B, RAD51C, RAD51D, RAD52, RAD54B, RAD54L, RAD9A, RALY, RALYL, RAVER1, RAVER2, RB1, RBBP7, RBBP8, RBFOX1, RBFOX2, RBFOX3, RBM10, RBM11, RBM12, RBM12B, RBM14, RBM15, RBM15B, RBM17, RBM18, RBM19, RBM20, RBM22, RBM23, RBM24, RBM25, RBM26, RBM27, RBM28, RBM3, RBM33, RBM34, RBM38, RBM39, RBM4, RBM41, RBM42, RBM43, RBM44, RBM45, RBM46, RBM47, RBM48, RBM4B, RBM5, RBM6, RBM7, RBM8A, RBMS1, RBMX, RBMX2, RBMXL2, RBMY1A1, RBP7, RDM1, RECQL, RECQL4, RECQL5, REV1, REV3L, REXO1, REXO2, RFC1, RNF113A, RNF168, RNF4, RNF8, RNGTT, RNPC3, RNPS1, RPA1, RPA2, RPA3, RPA4, RPL22, RPL23A, RPL31, RPL5, RPS10, RPS11, RPS12, RPS13, RPS15A, RPS16, RPS17, RPS18, RPS19, RPS25, RPS29, RPS3, RPS3A, RPS4X, RPS4Y1, RPS5, RPS7, RPS8, RPS9, RRM2B, RTCB, RTRAF, RUVBL1, RUVBL2, S100A8, S100A9, SAFB, SAFB2, SART1, SART3, SCAF1, SCAF11, SCAF8, SDE2, SETMAR, SF1, SF3A1, SF3A2, SF3A3, SF3B1, SF3B2, SF3B3, SF3B4, SF3B5, SF3B6, SFPQ, SHPRH, SKIC2, SLC43A2, SLU7, SLX1A, SLX1B, SLX4, SLX9, SMAD4, SMARCA1, SMARCA4, SMARCA5, SMC1A, SMC2, SMNDC1, SMU1, SMUG1, SNIP1, SNRNP200, SNRNP25, SNRNP27, SNRNP35, SNRNP40, SNRNP48, SNRNP70, SNRPA, SNRPA1, SNRPB, SNRPB2, SNRPC, SNRPD1, SNRPD2, SNRPD3, SNRPE, SNRPF, SNRPG, SNRPN, SNU13, SNW1, SPEN, SPO11, SPPL3, SPRTN, SREK1, SRF, SRP19, SRP54, SRP68, SRP9, SRPK1, SRPK2, SRPK3, SRRM1, SRRM2, SRRM4, SRRT, SRSF1, SRSF10, SRSF11, SRSF2, SRSF3, SRSF4, SRSF5, SRSF6, SRSF7, SRSF8, SRSF9, SSB, STAT1, STRBP, SUGP1, SUGP2, SYF2, SYNCRIP, TAF15, TAF6, TARDBP, TBL1X, TCERG1, TDG, TDP1, TDP2, TDRD3, TERT, TET1, TFIP11, THOC1, THOC2, THOC3, THOC5, THOC6, THOC7, TIA1, TIAL1, TNPO1, TOP1MT, TOPBP1, TOPORS, TP53, TP53BP1, TPR, TPX2, TRA2A, TRA2B, TREX1, TREX2, TRIR, TRNT1, TSLIG2, TTF2, TUBA1B, TUBA4A, TUBB, TXNL4A, U2AF1, U2AF1L4, U2AF2, U2SURP, UBB, UBE2A, UBE2B, UBE2D2, UBE2N, UBE2V2, UBL5, UNG, UNK, USP39, UVSSA, VIM, VIRMA, WBP11, WBP4, WDR25, WDR33, WDR83, WRN, WTAP, XAB2, XPA, XPC, XRCC1, XRCC2, XRCC3, XRCC4, XRCC5, XRCC6, XRN2, YBX1, YBX3, YJU2, YWHAE, ZC3H13, ZC3H15, ZC3H18, ZC3HAV1L, ZCCHC8, ZCRB1, ZFP36L1, ZFR, ZMAT2, ZMAT5, ZNF207, ZNF282, ZRANB2, ZRSR2

Column: 41467_2018_5582_MOESM4_ESM.xlsx-avg_mg_FC_screen_data-genes
Caption: Supplementary Data 1
Genes (514): ABT1, ACIN1, ACTL6A, ADAR, AKAP17A, AKAP8, ALYREF, AQR, BCAS2, BUB3, BUD13, BUD31, C1QBP, CCAR2, CCDC12, CCNA1, CCNK, CD2BP2, CDC40, CDC5L, CDK11A, CDK12, CELF1, CELF2, CELF3, CELF4, CELF5, CELF6, CFAP20, CHERP, CIRBP, CIRSR, CLASRP, CLK1, CLK2, CLK3, CLK4, CPSF1, CPSF2, CPSF3, CPSF4, CPSF6, CRNKL1, CSN3, CSTF3, CTNNBL1, CWC15, CWC22, CWC27, CWF19L1, DAZAP1, DDB1, DDIT3, DDX1, DDX17, DDX19B, DDX21, DDX23, DDX39A, DDX39B, DDX3X, DDX3Y, DDX41, DDX46, DDX49, DDX5, DDX54, DDX6, DEK, DHX15, DHX16, DHX35, DHX38, DHX8, DHX9, DIDO1, DIS3, DNAJC17, DNAJC6, DNAJC8, EEF1A1, EFTUD2, EIF2S2, EIF3A, EIF3E, EIF3I, EIF3L, EIF3M, EIF4A2, EIF4A3, EIF4G3, ELAVL1, ELAVL2, ELAVL3, ELAVL4, ELMOD3, EP400, ERCC3, ERVW-1, ESRP1, ESRP2, ESS2, EWSR1, EXOSC1, EXOSC10, EXOSC2, EXOSC3, EXOSC4, EXOSC5, EXOSC7, EXOSC8, EXOSC9, FAM120A, FAM131B, FAM32A, FAU, FIP1L1, FKBP3, FMR1, FRG1, FUBP1, FUBP3, FUS, GCFC2, GINS1, GINS2, GINS3, GPATCH1, GRSF1, GTF2I, GULP1, H2AC19, H2AC6, HCFC1, HDAC2, HMGB1, HMGB3, HNRNPA0, HNRNPA1, HNRNPA2B1, HNRNPA3, HNRNPAB, HNRNPC, HNRNPCL1, HNRNPD, HNRNPDL, HNRNPF, HNRNPH1, HNRNPH2, HNRNPH3, HNRNPK, HNRNPL, HNRNPLL, HNRNPM, HNRNPR, HNRNPU, HNRNPUL1, HNRNPUL2, HSP90B1, HSPA1A, HSPA1B, HSPA5, HSPA8, HTATSF1, IFT46, IGF2BP1, IGF2BP3, IK, ILF2, ILF3, INTS1, INTS3, INTS6, IQGAP1, ISY1, IVNS1ABP, KHDRBS1, KHDRBS2, KHDRBS3, KHSRP, KIF16B, KIN, KLHDC8A, KPNA2, LGALS3, LPAR1, LSM1, LSM10, LSM11, LSM2, LSM3, LSM4, LSM5, LSM6, LSM7, LUC7L, MAGOH, MAGOHB, MATR3, MBD5, MBNL1, MBNL2, MBNL3, MEX3B, MFAP1, MFSD11, MOV10, MSI1, MSI2, MTREX, MYEF2, NAA38, NCBP1, NCBP2, NDUFA1, NELFE, NIFK, NONO, NOSIP, NOVA1, NOVA2, NSRP1, NUCLEOLIN, NUDT21, NUFIP1, NUFIP2, NUMA1, NXF1, PABPC1, PABPC3, PABPC4, PABPN1, PARP1, PAXBP1, PCBP1, PCBP2, PCBP3, PCBP4, PHF5A, PHRF1, PIAS1, PIAS4, PLRG1, PNN, POLDIP3, POLR2A, POLR2B, PPAN, PPIE, PPIH, PPIL1, PPIL2, PPIL3, PPM1G, PPP1R8, PPWD1, PQBP1, PRCC, PRKRA, PRP4K, PRPF18, PRPF19, PRPF3, PRPF31, PRPF38A, PRPF38B, PRPF4, PRPF40A, PRPF40B, PRPF6, PRPF8, PSEN1, PSIP1, PSPC1, PTBP1, PTBP2, PTBP3, PUF60, QKI, QPCT, QPCTL, RACK1, RALY, RALYL, RAVER1, RAVER2, RBBP7, RBFOX1, RBFOX2, RBFOX3, RBM10, RBM11, RBM12, RBM12B, RBM14, RBM15, RBM15B, RBM17, RBM18, RBM19, RBM20, RBM22, RBM23, RBM24, RBM25, RBM26, RBM27, RBM28, RBM3, RBM33, RBM34, RBM38, RBM39, RBM4, RBM41, RBM42, RBM43, RBM44, RBM45, RBM46, RBM47, RBM48, RBM4B, RBM5, RBM6, RBM7, RBM8A, RBMS1, RBMX, RBMX2, RBMXL2, RBMY1A1, RBP7, REXO1, REXO2, RNF113A, RNGTT, RNPC3, RNPS1, RPL22, RPL23A, RPL31, RPL5, RPS10, RPS11, RPS12, RPS13, RPS15A, RPS16, RPS17, RPS18, RPS19, RPS25, RPS29, RPS3, RPS3A, RPS4X, RPS4Y1, RPS5, RPS7, RPS8, RPS9, RTCB, RTRAF, RUVBL1, RUVBL2, S100A8, S100A9, SAFB, SAFB2, SART1, SART3, SCAF1, SCAF11, SCAF8, SDE2, SF1, SF3A1, SF3A2, SF3A3, SF3B1, SF3B2, SF3B3, SF3B4, SF3B5, SF3B6, SFPQ, SKIC2, SLC43A2, SLU7, SLX9, SMARCA5, SMC1A, SMC2, SMNDC1, SMU1, SNIP1, SNRNP200, SNRNP25, SNRNP27, SNRNP35, SNRNP40, SNRNP48, SNRNP70, SNRPA, SNRPA1, SNRPB, SNRPB2, SNRPC, SNRPD1, SNRPD2, SNRPD3, SNRPE, SNRPF, SNRPG, SNRPN, SNU13, SNW1, SPEN, SPPL3, SREK1, SRP19, SRP54, SRP68, SRP9, SRPK1, SRPK2, SRPK3, SRRM1, SRRM2, SRRM4, SRRT, SRSF1, SRSF10, SRSF11, SRSF2, SRSF3, SRSF4, SRSF5, SRSF6, SRSF7, SRSF8, SRSF9, SSB, STRBP, SUGP1, SUGP2, SYF2, SYNCRIP, TAF15, TAF6, TARDBP, TCERG1, TDRD3, TET1, TFIP11, THOC1, THOC2, THOC3, THOC5, THOC6, THOC7, TIA1, TIAL1, TNPO1, TOP1MT, TOPORS, TPR, TPX2, TRA2A, TRA2B, TRIR, TRNT1, TSLIG2, TTF2, TUBA1B, TUBA4A, TUBB, TXNL4A, U2AF1, U2AF1L4, U2AF2, U2SURP, UBL5, UNK, USP39, VIM, VIRMA, WBP11, WBP4, WDR25, WDR33, WDR83, WTAP, XAB2, XRCC5, XRCC6, XRN2, YBX1, YBX3, YJU2, ZC3H13, ZC3H15, ZC3H18, ZCCHC8, ZCRB1, ZFP36L1, ZFR, ZMAT2, ZMAT5, ZNF207, ZNF282, ZRANB2, ZRSR2

Column: 41467_2018_5582_MOESM4_ESM.xlsx-avg_mg_FC_screen_data-overlapping_genes_at_the_2_fold_level_in_2_of_the_3_screens
Caption: Supplementary Data 1
Genes (10): CDC40, CWC22, FAM131B, NOVA1, RBM10, SLU7, SNRPB, SNRPD2, U2AF2, ZMAT2

Column: 41467_2018_5582_MOESM4_ESM.xlsx-110_gene_hits_from_MG-SNRPD2
Caption: Supplementary Data 1
Genes (109): BUD13, CCAR2, CDC40, CDC5L, CPSF1, CPSF3, CRNKL1, CWC22, DDX23, DDX3X, DDX3Y, DDX49, DDX6, DNAJC8, EIF2S2, EIF3E, ESRP2, ESS2, EXOSC1, FAM131B, HNRNPA1, HNRNPF, HNRNPK, HNRNPM, IGF2BP1, IVNS1ABP, KHSRP, LSM4, LSM7, MFAP1, NAA38, NOVA1, NUCLEOLIN, PABPC4, PAXBP1, PCBP2, PCBP3, PHF5A, PHRF1, PRP4K, PRPF3, PRPF31, PRPF38A, PRPF40A, PRPF8, PSIP1, PTBP1, PTBP2, PTBP3, RBFOX3, RBM10, RBM14, RBM25, RBM39, RBM44, RBM5, RBMY1A1, RPL31, RTCB, RUVBL1, RUVBL2, SAFB, SART1, SF3A1, SF3A2, SF3A3, SF3B1, SF3B2, SF3B3, SF3B4, SF3B5, SF3B6, SFPQ, SLU7, SLX9, SMNDC1, SMU1, SNRNP200, SNRNP35, SNRNP70, SNRPA1, SNRPB, SNRPB2, SNRPC, SNRPD1, SNRPD3, SNRPE, SNRPF, SNRPG, SNU13, SNW1, SPEN, SRP54, SRSF11, SRSF2, SRSF3, SRSF5, SRSF7, SRSF9, THOC7, TRIR, TXNL4A, U2AF1, U2AF2, UBL5, XAB2, XRCC5, ZMAT2, ZNF207

Column: 41467_2018_5582_MOESM4_ESM.xlsx-93_genes_inc_minus_beta_TERT-genes_93_unique_genes_2_fold_minus_beta_increasers; 41467_2018_5582_MOESM4_ESM.xlsx-overlap_between_MG_and_disc-genes_93_unique_genes_2_fold_minus_beta_increasers
Caption: Supplementary Data 1
Genes (93): BUD13, CCAR2, CDC40, CDC5L, CPSF1, CPSF3, CRNKL1, CWC22, DDX23, DDX3Y, DDX49, DDX6, DNAJC8, EIF2S2, ESRP2, ESS2, FAM131B, HNRNPF, HNRNPK, IGF2BP1, IVNS1ABP, KHSRP, LSM4, LSM7, MFAP1, NAA38, NOVA1, PABPC4, PCBP2, PCBP3, PHF5A, PHRF1, PRP4K, PRPF3, PRPF31, PRPF38A, PRPF40A, PRPF8, PSIP1, PTBP2, PTBP3, RBM10, RBM25, RBM39, RBMY1A1, RPL31, RTCB, RUVBL1, SART1, SF3A1, SF3A2, SF3A3, SF3B1, SF3B2, SF3B3, SF3B4, SF3B5, SF3B6, SFPQ, SLU7, SMNDC1, SMU1, SNRNP200, SNRNP35, SNRNP70, SNRPA1, SNRPB, SNRPC, SNRPD1, SNRPD2, SNRPD3, SNRPE, SNRPF, SNRPG, SNU13, SNW1, SPEN, SRP54, SRSF11, SRSF2, SRSF5, SRSF7, SRSF9, THOC7, TRIR, TXNL4A, U2AF1, U2AF2, UBL5, XAB2, XRCC5, ZMAT2, ZNF207

Column: 41467_2018_5582_MOESM4_ESM.xlsx-17_gene_inc_FL_TERT-17_unique_genes_that_increase_FL_from_MG_screen
Caption: Supplementary Data 1
Genes (17): DDX3X, EIF3E, EXOSC1, HNRNPA1, HNRNPM, NUCLEOLIN, PAXBP1, PTBP1, RBFOX3, RBM14, RBM44, RBM5, RUVBL2, SAFB, SLX9, SNRPB2, SRSF3

Column: 41467_2018_5582_MOESM4_ESM.xlsx-overlap_between_MG_and_disc-12_unique_genes_from_gene_discovery_correlation_analysis; 41467_2018_5582_MOESM4_ESM.xlsx-overlap_disco_and_net-12_unique_genes_from_gene_discovery_correlation_analysis
Caption: Supplementary Data 1
Genes (9): CDC40, NCBP2, NOVA1, POLDIP3, SNRPB, TOPORS, U2AF2, UBE2V1, WTAP

Column: 41467_2018_5582_MOESM4_ESM.xlsx-overlap_between_MG_and_disc-all_genes_that_overlapped_at_the_2_fold_level_between_all_3_screens
Caption: Supplementary Data 1
Genes (11): CDC40, CWC22, FAM131B, NOVA1, RBM10, SLU7, SNRPB, SNRPD2, U2AF2, WTAP, ZMAT2

Column: 41467_2018_5582_MOESM4_ESM.xlsx-TERTTRAPNOVA_net_22_genes-22_unique_genes_found_in_NOVA1_TRAP_TERT_network_analysis_using_7_cell_nsclc_cell_lines; 41467_2018_5582_MOESM4_ESM.xlsx-overlap_mg_hits_and_network-Unnamed_2; 41467_2018_5582_MOESM4_ESM.xlsx-overlap_disco_and_net-22_gene_from_tert_trap_and_nova1_network
Caption: Supplementary Data 1
Genes (21): CELF1, CWC22, EXOSC10, FAM131B, HCFC1, HNRNPC, LSM10, MTREX, NOVA1, PAXBP1, PPIE, RAVER2, RBM10, RBM46, SLU7, SMARCA5, SNRPD2, WDR83, WTAP, YBX1, ZMAT2

Column: 41467_2018_5582_MOESM4_ESM.xlsx-overlap_mg_hits_and_network-110_genes_that_altered_the_minigene_signal_2_fold_or_greater_in_either_direction
Caption: Supplementary Data 1
Genes (110): BUD13, CCAR2, CDC40, CDC5L, CPSF1, CPSF3, CRNKL1, CWC22, DDX23, DDX3X, DDX3Y, DDX49, DDX6, DNAJC8, EIF2S2, EIF3E, ESRP2, ESS2, EXOSC1, FAM131B, HNRNPA1, HNRNPF, HNRNPK, HNRNPM, IGF2BP1, IVNS1ABP, KHSRP, LSM4, LSM7, MFAP1, NAA38, NOVA1, NUCLEOLIN, PABPC4, PAXBP1, PCBP2, PCBP3, PHF5A, PHRF1, PRP4K, PRPF3, PRPF31, PRPF38A, PRPF40A, PRPF8, PSIP1, PTBP1, PTBP2, PTBP3, RBFOX3, RBM10, RBM14, RBM25, RBM39, RBM44, RBM5, RBMY1A1, RPL31, RTCB, RUVBL1, RUVBL2, SAFB, SART1, SF3A1, SF3A2, SF3A3, SF3B1, SF3B2, SF3B3, SF3B4, SF3B5, SF3B6, SFPQ, SLU7, SLX9, SMNDC1, SMU1, SNRNP200, SNRNP35, SNRNP70, SNRPA1, SNRPB, SNRPB2, SNRPC, SNRPD1, SNRPD2, SNRPD3, SNRPE, SNRPF, SNRPG, SNU13, SNW1, SPEN, SRP54, SRSF11, SRSF2, SRSF3, SRSF5, SRSF7, SRSF9, THOC7, TRIR, TXNL4A, U2AF1, U2AF2, UBL5, XAB2, XRCC5, ZMAT2, ZNF207

Column: 41467_2018_5582_MOESM4_ESM.xlsx-overlap_mg_hits_and_network-Unnamed_4
Caption: Supplementary Data 1
Genes (7): CWC22, FAM131B, NOVA1, RBM10, SLU7, SNRPD2, ZMAT2
